Gene lists read by software from the paper's tables and supplementary files (Rummagene). Names were converted to human gene symbols, whatever the organism studied; row order is not kept.

Genes (61): ABCA9 AKR1B10 AKR1C1 ANKS4B ANXA6 ATP13A4 BDH1 BIRC5 CAPZA3 CBX2 CCR6 CFHR4 CHRNA10 CYP4F8 DPM3 EXTL3 FOXD1 FZR1 GDPD2 GNAL HIC1 HMOX2 HPS6 INHBB KCNJ12 KCNJ3 KCTD17 LDHD MAP3K10 N4BP1 NDRG2 NNAT NR5A2 ONECUT2 PAG1 PANK1 PAQR5 PIGZ PKMYT1 PLAAT2 PPP2R3A PRPF19 RAB6B RETREG1 RHOJ ROR1 RORC RRM2 RXFP4 SAMD13 SCN2A SH3BP5L SIX2 SLC2A6 TCEAL5 TEDC1 TRIM58 XRCC2 ZNF212 ZNF593 ZNF784
Column: 12885_2016_2136_MOESM2_ESM.xlsx-Sheet4-Up-regulated

Genes (276): ABCG1 ACP3 ACTG2 ADGRE2 AGT AIF1 AKT3 ALB ANGPTL2 AOC3 APOBEC3G APOC3 ARHGAP25 ARHGAP9 ARHGDIB ARL4D ASGR1 ATF1 ATP6V1E1 B2M BAIAP3 BATF BCAT1 BCL2A1 BCL6 BGN C16orf54 C1QA C1QC C1S CAMKV CAV1 CAV2 CCDC80 CCL11 CCL13 CCL18 CCL21 CCL26 CCL4 CCL8 CCR1 CCR5 CCR7 CD2 CD300A CD37 CD3D CD3G CD52 CD74 CD93 CDH13 CFI CH25H CILP CLC CLDN5 CLEC1A CLEC4A CLK1 CNIH3 CNTNAP2 COL10A1 COL13A1 COL15A1 COL6A3 COL9A3 COLEC11 COLEC12 CPD CPVL CPZ CRELD1 CRP CSF1R CST1 CST2 CXCL10 CXCL5 CXCL9 CXCR6 CYP3A5 CYRIA DAB2 DNAJB9 DNAJC5B DUSP29 DUSP6 EEF1A1 EGR1 EIF4B EMCN EVI2A F2 FAM3C FANK1 FBLN2 FCER1G FCGR2A FGA FGG FGR FLI1 FLT1 FMO3 FNDC1 FPR1 FST FSTL1 GAMT GBP4 GIMAP2 GIMAP4 GIMAP6 GNG11 GPC6 GPNMB GPR68 GPR84 GRB7 GREM1 GRIN3B GZMB GZMH H1-10 HAND2 HAVCR2 HBB HBG1 HDC HLA-DMB HLA-DOA HLA-DQB1 HLA-DQB2 HMCN1 HRH1 HSD11B1 HTR2B IFI30 IGFBP7 IGFL2 IL15 IL1R1 IL2RA IL2RB IL3RA IL7R ISLR ITGA11 ITGAX ITGB7 ITGBL1 ITIH1 ITIH2 JAK3 JCHAIN KCNJ8 KCNMB4 KCTD4 KLHL6 KRT16 LAIR1 LAPTM5 LAYN LBP LCP2 LHFPL6 LILRB1 LILRB4 LIPC LRRC25 LSP1 LTF LY86 MARVELD1 MEF2C MEIS2 MGAT4A MGP MMP12 MMP2 MMP28 MMP9 MS4A6A MS4A7 MSLN MSR1 MSRB3 MXRA8 MYL3 MYO1F NCF1 NGRN NLRP2 NOX4 NPC2 NPR3 NPTX1 NR1D1 OLR1 ONECUT1 OSM P3H3 PAPPA PCDH20 PDE4B PDK4 PDLIM3 PDZD4 PHACTR1 PIP PLEK PLG POU2AF1 PRB2 RAB42 RAMP1 RASA1 RCSD1 RGS1 RGS16 RHOBTB3 RNASE6 S100A12 SCRG1 SERPING1 SGCA SGCE SH3BP5 SLC16A4 SLC25A25 SLC2A3 SLC34A2 SLC3A2 SLFN11 SOX17 SPARC SPARCL1 SPI1 SPRY2 SPTA1 SRGN ST3GAL6 STAT2 STRA6 TAGAP TCF21 TDO2 TEK TLL2 TM4SF18 TM4SF19 TMED4 TMEM119 TMEM176A TNFRSF11B TNFSF4 TNS3 TRAF3IP3 TREM1 TSHZ2 TSHZ3 TSPAN31 TSPAN4 UBE2L6 UNC93B1 USH1G VAMP5 VASH1 VPS18 WDFY1 WFDC2 XCL1 ZBED2 ZNF683
Column: 12885_2016_2136_MOESM2_ESM.xlsx-Sheet4-Down-regulated

Genes (5): DPM3 PAQR5 RETREG1 RORC RXFP4
Column: 12885_2016_2136_MOESM3_ESM.xlsx-Sheet1-Unnamed_0

Genes (32): ASGR1 C1QA CD52 CLDN5 CPZ CRELD1 FGA FGG GAMT GIMAP4 GIMAP6 GNG11 GPR84 GREM1 GRIN3B HAND2 HBB ITIH1 MARVELD1 MS4A6A MYL3 ONECUT1 OSM PIP TAGAP TCF21 TMEM119 TMEM176A TSPAN31 UBE2L6 VPS18 ZNF683
Column: 12885_2016_2136_MOESM3_ESM.xlsx-Sheet1-Unnamed_4

Paper: PMC4750214
